Paper: PMC2892787
Source: Rummagene, which extracts columns of genes from supplementary tables. Genes are given as human symbols even where the study used another organism, and not in the table's order.

Column: v1.xml-Table_1-PRR
Genes (13): TLR10 NLRP3 TLR5 TLR7 TLR1 FPR1 TLR4 TLR3 TLR9 TLR2 NLRC4 TLR8 TLR6
